Paper: PMC8867215
Gene lists read by software from the paper's tables and supplementary files (Rummagene). Names were converted to human gene symbols, whatever the organism studied; row order is not kept.

Column: Table_1.docx-1-id
Caption: database. The detailed gene sets from the GSEA and KEGG databases are shown in **Table S1**  Click here for additional data file
Genes (83): CCND3, DGKK, GPD1, CES1, MLYCD, IMPA1, INMT, ERLIN2, GPAM, WASHC1, PLIN3, GPD2, UROS, PLD1, ALDH2, PNPLA8, GPX3, IRS1, SGPP1, ACSL3, PLA2G4F, MBOAT2, CYP2C8, PITPNB, FHL2, VDAC1, DLST, ACOXL, INPP5E, TBL1XR1, ANGPTL4, WDR91, INPP4B, ACER1, AGPS, GPLD1, ELOVL7, MED6, SPTSSA, NBN, KLF5, FITM1, SGPP2, TP53INP2, EPHX1, DPEP2, SBF2, PRKAG3, PPP1CB, ELOVL6, GCDH, HACD2, HSD17B13, HPGDS, CYP27A1, LDHA, ADH1B, SMS, PCK1, ASAH2, AQP7, RAB5A, SLC44A1, FLT1, ABHD5, ACOX1, CYP4B1, INPP5B, EHHADH, HTR2C, SULT2B1, SEC23A, ADIPOR2, HSD17B3, ACADS, SPTSSB, OSBPL10, MFSD2A, NSDHL, GSTM4, SLC27A1, RETSAT, SUMF1
